Gene lists read by software from the paper's tables and supplementary files (Rummagene). Names were converted to human gene symbols, whatever the organism studied; row order is not kept.

Genes (25): CD27 TNFRSF8 TLR4 TGFBR2 BMPR1A BMPR2 CXCL3 IRAK2 CCL15 TRAF6 TLR10 TNFRSF1B TRAF4 ACTB TNFSF4 TIMP1 TNFRSF11A TLR3 TLR9 BMPR1B TGFBR3 CCR5 TNFSF11 TLR2 SOCS3
Column: ar2015.nxml--Symbol
Caption: IL-10 in monocyte maturation, blood monocytes from two patients with RA were incubated for 1**2**  Major interleukin-10 (IL-10)-induced transcripts in monocytes from patients with rheumatoid arthritisALK-3ALK-6BMPR-IIMIP-1 delta/MIP-5CCR5GRO3IRAK2SSI-3TGFBR2TGFBR3TIMP1TLR2TLR3TLR4TLR9TLR10TNFR2/p75CD27CD30TRANCERankOX40LTRAF4TRAF6pUC18β-actin

Genes (20): TNFSF11 CCR5 TNFRSF8 TRAF4 TRAF6 BMPR1B CXCL3 SOCS3 TLR10 BMPR1A BMPR2 TLR3 TLR2 TIMP1 TLR9 TGFBR3 TGFBR2 IRAK2 TLR4 CD27
Column: ar2015.nxml--Gene_name

Paper: PMC1779421
